Paper: PMC7386748
Gene lists read by software from the paper's tables and supplementary files (Rummagene). Names were converted to human gene symbols, whatever the organism studied; row order is not kept.

Column: mmc1.xlsx-Sheet1-Table_S1_Genes_included_in_STRING_analysis_sorted_by_origin_Cells_in_gray_indicate_genes_included_in_Figure_2
Genes (378): ABHD1 ABRACL ACAA2 ACADSB ACOT12 ACTG1 ADCY1 ADCY3 ADCY5 ADGRF3 ADGRV1 ADPGK AGBL5 AHI1 AIMP2 ALDH1A1 ALDH8A1 ALX3 ANKRD34B ANKRD61 ANO6 ANXA1 AP3B1 APCDD1 ARID3B ARPC1A ARPC1B ARSB ASIP ASXL2 ATAD2B ATP1A2 ATRAID AZGP1 BAIAP2L1 BBS4 BCAS1 BCLAF1 BDP1 BHLHA15 BRI3 BSND BUD31 CABP2 CAD CARNMT1 CAST CCDC14 CCDC33 CCDC50 CCDC73 CD164 CD276 CDH23 CEACAM16 CENPA CENPO CEP192 CEP76 CFAP53 CIB2 CIB4 CIMIP2C CKMT2 CLDN14 CLDN9 CLIC5 CLINT1 CLK3 COCH COL11A1 COL11A2 COMMD4 COX5A CPLX3 CPSF4 CREB1 CRYM CSK CSPG4 CSTF3 CTNNB1 CXXC1 CYP11A1 CYP1A2 CYP24A1 DCDC2 DCT DEPDC7 DHFR DIAPH1 DMXL2 DNAJC27 DNMT3A DOK5 DPYSL5 DRC1 DTNB DYM EDC3 EDN3 EDNRB EFR3B EIF2AK1 ELMOD3 EMILIN1 EPS8L2 ERAP1 ERAP2 ESPN ESRP1 ESRRB ETFA EYA4 F11R FAM151B FAM219B FAM228B FGF14 FGFR2 FKBP1B FOXB2 GAB1 GADL1 GAREM2 GATA3 GCKR GCNT1 GDF7 GGACT GIPC3 GJB2 GJB3 GJB6 GNA14 GNAL GOLPH3 GPSM2 GRAP GRHL2 GRXCR1 GRXCR2 GSDME HACD2 HADHA HADHB HBS1L HCN4 HGF HIPK3 HNF4A HOMER2 HS1BP3 IFNLR1 ILDR1 ISLR ISLR2 ITGBL1 ITSN2 KARS1 KCNK3 KCNQ4 KHK KIAA1549L KIF3C KIT KITLG KLHL29 KPNA7 LAPTM4A LDAH LEF1 LHFPL5 LIPG LMAN1L LMTK2 LMX1A LOXHD1 LOXL1 LRTOMT LYL1 MAN2C1 MAPK1 MAPRE3 MARVELD2 MATN3 MBD1 MBLAC2 MC1R MCM2 MELTF MET MFSD2B MITF MLPH MPI MPZL2 MSH3 MSRB3 MTX3 MYB MYH14 MYH9 MYLK MYO15A MYO1A MYO1C MYO1F MYO3A MYO5A MYO5B MYO6 MYO7A NALCN NAPG NARS2 NCOA1 NCSTN NEIL1 NEO1 NLRP3 NMRK1 NOTCH1 NPTN NPTX2 NUTM2F OCA2 OCM2 OR2AE1 OSBPL2 OSTF1 OTOA OTOF OTOG OTOGL P2RX2 PAX3 PCCA PCDH15 PCDH9 PCSK1 PCSK5 PDAP1 PDE1C PDIA5 PDZD7 PFDN4 PFN4 PIEZO2 PJVK PLS1 PMEL PML PMS2 PNPT1 POMC POU4F3 PPCDC PPIP5K2 PPP4R1 PREB PRRG4 PRUNE2 PTPN2 PTPRQ PTRHD1 PUM2 QSER1 RAB10 RAB27A RAB31 RALBP1 RASGRF2 RBKS RDX REST RFK RHOB ROPN1 ROR1 RORB RPL17 RYK S1PR2 SCAMP1 SCAMP2 SCAMP5 SDC1 SEC22A SEH1L SEL1L SELENOI SEMA5B SEMA7A SERINC5 SERPINB6 SF3B6 SGK1 SIN3A SIX1 SLC17A8 SLC22A4 SLC24A5 SLC26A4 SLC26A5 SLC2A12 SLC35F6 SMURF1 SNAI1 SNRPA SOX10 SOX9 SPZ1 SSBP2 STOML1 STRA6 STT3B STX17 SYNE4 TBC1D21 TBC1D24 TBL2 TCEAL5 TCF21 TCP11L1 TDRD15 TECPR1 TECTA THBS4 TJP2 TMC1 TMEM130 TMEM132E TMEM161B TMIE TMPRSS3 TMTC4 TNC TP53I3 TPRN TRIM4 TRIOBP TRPM1 TRPM6 TRRAP TSPEAR TTC32 TUBB6 TWIST2 TXNDC2 TYR TYRP1 UBL7 UBXN2A ULK3 USH1C USH1G USH2A VAPA VPS13A WBP2 WDR35 WFS1 WHRN WNT1 WNT3A WT1 YWHAG ZAN ZBED8L ZCCHC9 ZFYVE16 ZKSCAN1 ZKSCAN5 ZNF394 ZNF655 ZSCAN21 ZSCAN25

Column: mmc1.xlsx-Sheet1-Unnamed_1
Genes (77): ADCY1 BDP1 BSND CABP2 CCDC50 CD164 CLDN14 COL11A1 CRYM DCDC2 DIABLO DIAPH1 DMXL2 DSPP EDNRB ELMOD3 EPS8L2 ESRP1 EYA4 GPSM2 GRAP GRHL2 GRXCR1 GRXCR2 GSDME HGF HOMER2 ILDR1 KARS1 KITLG LHFPL5 LMX1A LOXHD1 LRTOMT MARVELD2 MCM2 MET MLANA MPZL2 MSRB3 MYH9 MYO15A MYO1A MYO3A NARS2 NLRP3 OSBPL2 OTOA OTOG OTOGL P2RX2 PDE1C PDZD7 PJVK PNPT1 PPIP5K2 RDX REST RIPOR2 S1PR2 SERPINB6 SIX1 SLC17A8 SLC22A4 SLC26A4 SLC26A5 SPNS2 STRC SYNE4 TJP2 TMEM132E TNC TPRN TRIOBP USH1G WBP2 WHRN
